Source: Rummagene, which extracts columns of genes from supplementary tables. Genes are given as human symbols even where the study used another organism, and not in the table's order.

Genes (39): ADK ADRA2B ARL14EP ASCC3 ASCL1 CASP2 CC2D1A CCNA2 COQ5 CRADD CRBN EEF1B2 ELP2 ENTPD1 FASN GRIK2 H3-4 INPP4A MAN1B1 MED23 NDST1 PECR PRRT2 PRSS12 RABL6 RALGDS RGS7 SCAPER ST3GAL3 TECR TRAPPC9 TRMT1 TTI2 TUSC3 UBR7 WASHC4 ZC3H14 ZCCHC8 ZNF526
Column: main.nxml--Gene_ID
Caption: No single gene-based statistic was significant at the adjusted alpha level of 0.00125 (see **Table 1**)  Gene based analysis results for the 40 NS-ARID genes in the CAGES consortium. p-values reported are uncorrectedHIST3H3RGS7ST3GAL3ADRA2BEEF1B2INPP4APECRCRBNCCNA2LOC90826PRSS12NDST1ASCC3GRIK2MED23CASP2C8orf41NIBPTUSC3C9orf86MAN1B1RALGDSADKENTPD1C11orf46ASCL1COQ5CRADDKIAA1033ZCCHC8UBR7ZC3H14SCAPERPRRT2FASNELP2CC2D1AGPSN2TRMT1ZNF526

Genes (11): CCNA2 CRADD ELP2 ENTPD1 GRIK2 PRSS12 RGS7 TECR TRAPPC9 TTI2 TUSC3
Column: mmc2.xlsx-Fluid_ability_Top_SNPs-Unnamed_1
Caption: ability, or general cognitive ability attained statistical significance where α = 7.188039e-06 (Fig. 1). **Supplementary Tables 2**  Table S2The estimated effect size, standard error and P-values are shown for the most significant 50 SNPs for fluid ability. SNPs were mapped to genes based on their position in the UCSC hg18 annotation. The order that the cohorts appear in the direction of effect column is ABC, LBC1921, LBC1936, Manchester then Newcastle. A direction of effect of “?” indicates that the SNP failed quality control in that cohort

Genes (11): CCNA2 CRADD ENTPD1 GRIK2 RGS7 SCAPER ST3GAL3 TECR TRAPPC9 TTI2 TUSC3
Column: mmc4.xlsx-General_ability_Top_SNPs-Unnamed_1
Caption: attained statistical significance where α = 7.188039e-06 (Fig. 1). Supplementary Tables 2, 3, and **4**  Table S4The estimated effect size, standard error and P-values are shown for the most significant 50 SNPs for General ability. SNPs were mapped to genes based on their position in the UCSC hg18 annotation. The order that the cohorts appear in the direction of effect column is ABC, LBC1921, LBC1936, Manchester then Newcastle. A direction of effect of “?” indicates that the SNP failed quality control in that cohort

Genes (10): CRADD CRBN ELP2 GRIK2 RGS7 SCAPER ST3GAL3 TECR TRAPPC9 TUSC3
Column: mmc3.xlsx-Crys_ability_Top_SNPs-Unnamed_1
Caption: fluid ability, crystallised ability, or general cognitive ability attained statistical significance where α = 7.1880**3**  Table S3The estimated effect size, standard error and P-values are shown for the most significant 50 SNPs for crystallised ability. SNPs were mapped to genes based on their position in the UCSC hg18 annotation. The order that the cohorts appear in the direction of effect column is ABC, LBC1921, LBC1936, Manchester then Newcastle

Genes (41): ACBD6 ADK ARL14EP ASCC3 ASCL1 CACNA1G CAPN10 CASP2 CCNA2 CNKSR1 EEF1B2 ELP2 ENTPD1 ERLIN2 FASN FRY GON4L H3-4 H4C2 INPP4A KDM6B KIF7 LAMA1 LINS1 MAN1B1 NDST1 PARP1 PECR POLR3B RABL6 RALGDS RGS7 SCAPER SLC31A1 TAF2 TMEM135 TTI2 UBR7 WDR45B ZBTB40 ZCCHC8
Column: mmc1.docx-0-Gene
Caption: Supplementary materialResults using the gene set first analysed by Franić, et al. (2015). S1 shows the results of SNP based analysis, S2 and Table S1 show the results of gene-based analysis. S3 shows the results of the Franić, et al. (2015) gene-set when considering all the genes as the unit of association

Paper: PMC4725222
